Paper: PMC2680375
Gene lists read by software from the paper's tables and supplementary files (Rummagene). Names were converted to human gene symbols, whatever the organism studied; row order is not kept.

Column: blood-2008-06-162693_TableS2.xls-TableS2-Ensembl_Gene_ID
Caption: [Supplemental Appendix, Tables, Figures, and Video]
Genes (74): WNT11, HACD1, LRRC8B, CYYR1, PTGER3, GET1, TLCD5, F2R, P2RX1, ATP2C1, MARCHF4, GCNT1, FCER1A, FUT8, RYR2, FREM1, FAM171A1, F2RL2, GP6, PPIC, PLPP7, ESAM, ABHD16A, SLC35D3, PHTF1, SLC30A5, ARMCX1, SELP, TM7SF2, TSPAN9, P2RY1, SV2A, ITGB5, TRPC6, SLC44A1, COL24A1, LRP8, TMEM45A, SPNS1, GP9, BAMBI, DIPK1B, SLC24A3, LRRC32, PTGS1, SLC37A1, DCBLD2, CLEC1B, GOLT1B, SPX, TMEM163, C3orf52, ITGA8, DAD1, EGF, ABCC4, GJA4, CAV2, CMTM5, ITGA2B, LDLRAD4, VANGL2, LAPTM4B, RTN2, ELOVL7, ST3GAL3, DLK1, ADCY6, SLC16A10, MAOB, XYLT2, ITGA2, ALG10B, SUCNR1

Column: blood-2008-06-162693_TableS2.xls-TableS2-HGNC_symbol
Caption: [Supplemental Appendix, Tables, Figures, and Video]
Genes (75): ALG10B, ITGB5, GJA4, LDLRAD4, CYYR1, TMEM163, ESAM, ITGA2, PTGER3, SPNS1, SUCNR1, F2R, LRRC32, SELP, DAD1, ADCY6, GP9, FUT8, TRPC6, ST3GAL3, F2RL2, ABCC4, PHTF1, COL24A1, RTN2, SLC30A5, SV2A, DLK1, CLEC1B, SLC35D3, P2RX1, TLCD5, LRRC8B, DIPK1B, ELOVL7, GOLT1B, ABHD16A, PTGS1, HACD1, MARCHF4, XYLT2, MAOB, WNT11, PPIC, TMEM45A, P2RY1, RYR2, FREM1, ITGA2B, DCBLD2, BAMBI, CAV2, C3orf52, TM7SF2, LY6G6F, ITGA8, SLC16A10, CMTM5, ARMCX1, GET1, LRP8, LAPTM4B, SPX, VANGL2, SLC44A1, PLPP7, GP6, ATP2C1, GCNT1, EGF, SLC24A3, FCER1A, FAM171A1, TSPAN9, SLC37A1

Column: zh4754.nxml--HUGO_ID; zh4754.nxml--Human_Ensembl_gene_ID
Caption: (Figure 1B), (3) interesting protein domains (Figure 1C), and (4) reliable zebrafish ortholog identification (**Table 2**)  Percentage identity of human and zebrafish orthologsENSG00000163297ENSG00000095739ENSG00000057019ENSG00000149564ENSG00000005961ENSG00000185010ENSG00000137507
Genes (7): ITGA2B, ANTXR2, ESAM, F8, DCBLD2, LRRC32, BAMBI
